Paper: PMC11884054
Source: Rummagene, which extracts columns of genes from supplementary tables. Genes are given as human symbols even where the study used another organism, and not in the table's order.

Column: 12943_2025_2272_MOESM24_ESM.xlsx-annotation_circRNA-Unnamed_2
Genes (45): OMA1, RPA1, SRBD1, ERCC6L2, CLASP2, BAZ1A, HOOK3, CCDC66, ERBIN, FANCL, HNRNPC, R3HDM1, INTS2, RYK, ARAP2, AGTPBP1, KTN1, VRK1, HUWE1, ZFX, STAU2, TMEM245, IGF1R, FAM169A, HOMER1, NAB1, CSPP1, RPS5, STX6, LZIC, MKLN1, AURKA, ARHGAP10, ANP32B, GON4L, EEF1AKMT1, ASH1L, PICALM, RELL1, GDI2, TBCD, DNA2, ILRUN, TMEM181, RNF13

Column: 12943_2025_2272_MOESM26_ESM.xlsx-Upregulated_protein_dataset_1-Unnamed_2
Genes (50): PRDX5, SRM, PPIB, UQCRC1, EIF3B, PDCD6IP, RAB10, EIF3I, HMGCS1, RAB5C, SERBP1, ARF3, RTCB, SMC1A, RTN4, COPA, TXNDC5, GNPNAT1, ADSS2, CNBP, LSM2, TPBG, KPNA2, PCMT1, G6PD, ESD, CSNK2A1, GEMIN5, COPG1, EIF3A, YWHAB, PSME2, RPL21, SRRT, RPS17, JUP, RUVBL2, HNRNPH3, PRPS1, AP2B1, SFXN1, RPS26, NSUN2, ARHGAP1, PPP2CB, PRPF19, PPP1R13L, SUB1, RACK1, ACAT1

Column: 12943_2025_2272_MOESM26_ESM.xlsx-Upregulated_protein_dataset_2-Unnamed_2
Genes (62): NAA50, PCMT1, CAP1, ARF3, UQCRC1, TFRC, NAMPT, RAB10, GMPS, RPL8, RPS18, SERBP1, PRPS1, ADSS2, HMGCS1, LDHA, HDAC1, PSMB4, PRPF8, EHD2, ACAT1, CTNNBL1, EIF3A, HLA-A, GCLM, RBM39, ST13, RPS17, EIF5B, COPG1, G6PD, CBX3, PSME2, AHNAK2, NDUFS1, RPS7, PAFAH1B2, MAP2K3, TPBG, TARDBP, RAB5C, KPNA2, PPP1R13L, PRPF19, RPL21, NACA, NUP93, CSNK2A1, VAPA, RTCB, EIF4H, KHSRP, EIF3B, RPS14, LASP1, NDRG1, DNAJB1, HNRNPH3, TUBB, SNRPD2, PSMB2, TRIM28

Column: 12943_2025_2272_MOESM26_ESM.xlsx-Intersection-Unnamed_2
Genes (24): G6PD, ACAT1, PPP1R13L, PCMT1, COPG1, PRPS1, CSNK2A1, ADSS2, SERBP1, RPL21, RAB5C, EIF3B, PSME2, RTCB, ARF3, UQCRC1, HMGCS1, KPNA2, EIF3A, RPS17, TPBG, RAB10, HNRNPH3, PRPF19

Column: 12943_2025_2272_MOESM27_ESM.xlsx-PCMT1-binding_protein-Unnamed_1
Genes (10): TUBA4A, ACTC1, MTCL1, ACTN2, YBX3, ACTBL2, ACTN1, HNRNPH2, TUBB4A, ACTR3
